Paper: PMC12457186
Source: Rummagene, which extracts columns of genes from supplementary tables. Genes are given as human symbols even where the study used another organism, and not in the table's order.

Column: fendo-16-1639064.nxml-Table_1-Gene
Genes (5): HSD17B13 GCKR MBOAT7 TM6SF2 PNPLA3
